Paper: PMC7249645
Gene lists read by software from the paper's tables and supplementary files (Rummagene). Names were converted to human gene symbols, whatever the organism studied; row order is not kept.

Column: 12885_2020_Article_6890.nxml--Unnamed_0
Caption: significance of the seven genes upregulated by androgen, stable HIF1a expression and hypoxia (Table **3**)  Prognostic significance of selected genes in prostate cancer cohortsTWIST1KCNN2SPRED1PPFIBP2JAG1IGFBP3NDRG1
Genes (7): IGFBP3, JAG1, KCNN2, NDRG1, PPFIBP2, SPRED1, TWIST1
